Source: Rummagene, which extracts columns of genes from supplementary tables. Genes are given as human symbols even where the study used another organism, and not in the table's order.

Genes (260): ABL1, ACTB, ACTN1, ADAM17, ADCY8, ADRA1A, ADRA2A, ADRA2B, AGRP, AKT1, AKT3, ANAPC1, ANAPC5, APC, APLN, ASIP, ATF4, ATP2A3, ATP2B3, ATP2B4, AVP, AXIN1, BCAR1, BDNF, BID, BMP2, C1R, C2, C5, CALM3, CAMK2D, CAMK2G, CAMKK2, CARD11, CASP9, CCL5, CCNA1, CCND3, CCR4, CCR8, CD1B, CD37, CD3E, CD4, CD48, CD5, CD59, CD81, CD86, CD99, CDC20, CDC23, CDC45, CDC6, CDK4, CFD, CFH, CFL1, CGN, CHRM3, CLDN3, CLDN7, CNTN1, COPA, CSF1, CSF1R, CSF3, CSK, CSNK2A2, CTBP1, CTNNA1, CTSL, CXCL11, CXCL13, CXCR5, CYBA, CYFIP1, DAG1, DCN, DCT, DFFB, DRD1, DRD5, DUSP14, DUSP4, E2F6, EDN1, ELP1, EP300, EZR, F5, F9, FBP1, FGA, FGB, FGF2, FGG, FLT1, FLT3, FRAT2, FZD5, GAL, GAS1, GCGR, GHR, GHRL, GIT1, GK, GNAI1, GNAI3, GNAQ, GPR35, GRB2, GRM7, GSK3B, HLA-A, HMGB2, HSPA8, HTR2A, ID1, IFNA13, IFNG, IGF1R, IKBKB, IL12B, IL15, IL18, IL18RAP, IL1A, IL1B, IL2, IL22RA1, IL23A, IL2RA, IL4, IL4R, IL7, IMPA2, INHBB, INPP1, INS, ITGA2B, ITGA4, ITGAM, ITGB3, ITGB4, ITGB7, ITPR3, JAG2, JUN, KDR, LCK, LHCGR, LIMK2, LPAR4, MAP2K2, MAP2K4, MAP3K1, MAP3K12, MAPK4, MAPT, MC1R, MME, MMP7, MYH14, NCF1, NECTIN1, NFATC1, NFATC4, NFKB2, NFKBIB, NFYC, NGF, NOTCH3, NPB, NRXN3, NTS, ORC3, OXT, P2RX1, PATJ, PCK1, PCK2, PDGFC, PDK1, PDPK1, PFKL, PIAS1, PIK3CA, PIK3R1, PIK3R2, PKM, PLA2G1B, PLA2G2A, PLCB4, PLCG2, PLD1, POLR2E, POLR3K, PPP1CA, PPP1CB, PPP1R12A, PPP2CA, PRKACA, PRKACB, PRKAR2B, PRKCA, PSMA6, PTH, PTPN1, PTPN11, PTPN6, RAB13, RAB3B, RAC1, RAC3, RAP1A, RAP1B, RAPGEF1, RASGRP4, RFX5, RGS3, RHOB, ROCK2, RPS6, RPS6KB2, SEMA3C, SEMA3F, SERPINE1, SFRP2, SFRP4, SMAD3, SOCS1, SOCS3, SOCS6, STAM2, STAT5B, STAT6, STK3, TCF7L1, TCF7L2, THBS2, TLN1, TLR4, TLR7, TLR9, TNF, TNFRSF11A, TNFRSF18, TUBB1, TYRP1, UBE2D2, VCAM1, VCAN, VEGFB, VIP, VIPR2, VWF, WEE1, YBX3
Column: pone.0042127.s005.xls-Sheet1-Unnamed_1
Caption: host-pathogen interaction. A complete list of all the mechanistic genes is provided in the **Table S4**  Mechanistic Genes Identified by Dynamic Bayesian Modeling. State of modulation is indicated by the “+" for up-regulation and “−" for down-regulation.(XLS)  Click here for additional data file

Genes (133): ACACB, ACTB, ACTN1, ACTN2, ACVR1, ADAM17, ADCY8, AKT1, AKT2, AKT3, AMH, BMP2, CALM1, CALM2, CALM3, CAMK2A, CAMK2D, CAMK2G, CCL5, CD14, CD99, CDC25C, CDK4, CLDN3, CLDN7, CSF3, CSK, CSNK2B, CTNNA1, CTNNB1, CXCL11, CXCL9, CXCR2, DUSP1, EDNRB, EIF4EBP1, EP300, ERBB2, ESAM, FLT3, FOS, GHR, GNA11, GNAI3, GNAQ, GNAS, GSK3B, HSPA8, ICAM1, IFNA13, IFNG, IL12A, IL13, IL15, IL18, IL1A, IL1B, IL4, IL6, IL7, ITGB1, ITPR3, JUN, KDR, LCK, LY96, MAP2K1, MAP2K2, MAP2K6, MAP3K1, MAP3K20, MAPK1, MAPK10, MAPK12, MAPK4, MAPK6, MAPKAPK3, NFATC1, NFATC4, NFKB1, NFKB2, NFKBIB, PAK1, PAK2, PAK5, PAK6, PCK1, PCK2, PDK1, PDPK1, PIK3C2B, PIK3C3, PIK3CA, PIK3R1, PLA2G1B, PLA2G2D, PLCB1, PLCB3, PLCB4, PLCD1, PPP1CA, PPP1CB, PPP2CA, PPP3CC, PRKACB, PRKCA, PRKCB, PTK2, PTPN1, PTPN11, PTPN6, PTPRC, PTPRM, RAC1, RAC3, RAP1A, RHOC, ROCK2, RPS6KB2, SMAD3, SORBS1, TCF7L1, TCF7L2, THBS1, THBS2, THBS3, TLR4, TNFRSF1B, TYR, VEGFB, VTN, WNT10B, WNT5A
Column: pone.0042127.s006.xls-Sheet1-Table_S5_Mechanistic_Gene_Cross-Talk
Caption: mechanistic genes had overlaps within the 36 pathways examined. These genes are listed in **Table S5**  Mechanistic Gene Cross-Talk. This Table provides list of mechanistic genes for 43 pathways involved in signaling and immune response. Several mechanistic genes are associated in multiple pathways that may be the source of cross-talk, and thus, have more significant influence governing the host immune tolerance to MAP. Of the 43 pathways analyzed, 36 pathways had at least one overlapping mechanistic gene. It was found that 141 mechanistic genes had overlaps within the 36 pathways examined.(XLS)  Click here for additional data file

Paper: PMC3422314
